Paper: PMC3556990
Gene lists read by software from the paper's tables and supplementary files (Rummagene). Names were converted to human gene symbols, whatever the organism studied; row order is not kept.

Column: NIHMS395501-supplement-3.xls-Table_S4-Unnamed_1; NIHMS395501-supplement-3.xls-Table_S5-Unnamed_1
Genes (221): RGL1, IGF2BP2, CD72, FCGR3A, OTUD1, CFB, PARP9, CD86, UBE2L6, CCRL2, MX2, HBEGF, SERTAD3, CCND2, NFKBIZ, BCL3, CD69, GNG11, STX11, CACNB4, SOCS3, IRGM, SLC7A2, AHR, IKZF2, PDGFC, PLAC8, RHOV, MXD1, GBP1, ASB13, IL15RA, LRRC4, LIPG, IFI44, BCL9, HTR2B, IFI35, ITPR1, IL18BP, CNN3, PPM1K, ABTB2, RPS24, RIPK2, IFIH1, CLIC5, RSAD2, ZYX, NOCT, PARP14, GNB4, PLAAT3, ALDH1B1, TREML2, HSPA1A, TNFSF10, HERC5, PELI1, ARG1, RIGI, KDR, SOCS2, IRF2, FGL2, REL, HOMER1, SGCB, ENAH, NFIL3, PARP11, FLRT2, SRD5A1, FBXO4, EIF2AK2, CTTN, STAT1, SLFN5, JAK2, SOST, CXCL9, IFIT2, SAMHD1, TAGAP, OAS2, ARID5A, CCL8, ARL4A, BMP2, TAP1, AKAP12, USP18, LCK, DPY19L3, TRIM21, TMCC3, ARHGEF3, SLAMF7, IL12RB1, CREB5, NAP1L2, CEMIP2, PTGS2, GCH1, CXCL10, LRP4, FRMD4A, CSRNP1, CD300LF, FBXO39, TSPOAP1, DTX3L, TLR3, FBN1, SP100, AKT3, ATP10A, ADAP2, TBC1D1, CRIM1, ARMCX6, FAP, PHF6, SPSB1, TOR3A, MTHFR, PARP8, RHOU, GADD45G, UPP1, POU3F1, HSH2D, CCNJ, TSPAN13, GBP6, IRF1, IRF7, SCO1, BATF2, CCL4, ARID4A, TREX1, UACA, CD274, RNF135, IL6, PDE7B, IGSF9, NCOA7, MOV10, STAT2, OAS3, NECTIN4, ANGPT1, SLC8A1, KMO, MX1, DNMT3A, SLCO3A1, PRPF38A, RNF34, MIER3, PRDM1, SLAMF8, CH25H, FLRT3, MYH10, CSF1, IL10, GBP3, LY6E, DUSP10, CASP4, TRIM34, ISG20, CASP12, P2RY14, IFIT1, INPP1, SETDB2, INSL6, MITD1, KIF5C, USP42, KLRK1, IFIT3, ENPP4, CXCL11, GOLGA3, MLKL, RHOH, GBP2, LHX2, IL1RN, CCL5, SOCS1, MMP13, VCAN, L3MBTL3, CHRNA5, ZBP1, AFTPH, NT5C3A, LRCH1, FAS, PML, DCLRE1C, UBA7, NMI, PARP12, IL10RA, HCAR2, IL2RA, MTUS1, IL15, DDX4, IL13RA1, DAXX, GCA, CD40, ZCCHC2
